Gene lists read by software from the paper's tables and supplementary files (Rummagene). Names were converted to human gene symbols, whatever the organism studied; row order is not kept.

Genes (7): CTHRC1, ERO1A, LAD1, MMP11, SFN, SPINK1, SPP1
Column: tlcr-14-04-1197.nxml-Table_2-Genes

Paper: PMC12082244
